Paper: PMC13521070
Source: Rummagene, which extracts columns of genes from supplementary tables. Genes are given as human symbols even where the study used another organism, and not in the table's order.

Column: mmc1.pdf-0-NR_Classification; mmc2.xlsx-Affinity_WT-gene_symbol
Genes (48): AR, ESR1, ESR2, ESRRA, ESRRB, ESRRG, HNF4A, HNF4G, NR0B1, NR0B2, NR1D1, NR1D2, NR1H2, NR1H3, NR1H4, NR1I2, NR1I3, NR2C1, NR2C2, NR2E1, NR2E3, NR2F1, NR2F2, NR2F6, NR3C1, NR3C2, NR4A1, NR4A2, NR4A3, NR5A1, NR5A2, NR6A1, PGR, PPARA, PPARD, PPARG, RARA, RARB, RARG, RORA, RORB, RORC, RXRA, RXRB, RXRG, THRA, THRB, VDR

Column: mmc1.pdf-0-Gene_Symbol
Genes (46): AR, ESR1, ESR2, ESRRA, ESRRB, ESRRG, HNF4A, HNF4G, NR1D1, NR1D2, NR1H2, NR1H3, NR1H4, NR1I2, NR1I3, NR2C1, NR2C2, NR2E1, NR2E3, NR2F1, NR2F2, NR2F6, NR3C1, NR3C2, NR4A1, NR4A2, NR4A3, NR5A1, NR5A2, NR6A1, PGR, PPARA, PPARD, PPARG, RARA, RARB, RARG, RORA, RORB, RORC, RXRA, RXRB, RXRG, THRA, THRB, VDR

Column: mmc3.xlsx-LBD_definition-gene_symbol; mmc3.xlsx-LBD_vs_full_length_predictions-gene_symbol
Genes (6): AR, ESR1, ESR2, NR3C1, NR3C2, PGR
